Paper: PMC9547055
Gene lists read by software from the paper's tables and supplementary files (Rummagene). Names were converted to human gene symbols, whatever the organism studied; row order is not kept.

Column: 41467_2022_33544_MOESM13_ESM.xlsx-Supplementary_Data_9-Supplementary_Data_9_-_Significantly_mutated_genes_using_dNdSCV_analysis_and_combining_cohorts
Caption: followed by p value combination using sample size weighted Fisher’s method followed by FDR correction1**9**  Supplementary Data 9
Genes (31): AJUBA BAP1 CASP8 CREBBP DNAJB1 EP300 FAT1 FBXW7 FCGR3A FRG1 HLA-A HLA-B KMT2C KMT2D KRT8 LATS1 MAGEB6 MAPK1 NF2 NFE2L2 NOTCH1 PCMTD1 PIK3CA PIK3R1 POTEC PTEN RARG RB1 RUNX1 STK11 ZNF750

Column: 41467_2022_33544_MOESM19_ESM.xlsx-Figure_3_Supplementary_Figure-Unnamed_4; 41467_2022_33544_MOESM12_ESM.xlsx-Supplementary_Data_8-Unnamed_4
Caption: Of the 17**8**  Supplementary Data 8
Genes (5): C2 C3 C4A C5 C6

Column: 41467_2022_33544_MOESM14_ESM.xlsx-Supplementary_Data_10-Supplementary_Data_10_-_Mutation_frequency_in_SMGs_observed_in_previous_studies
Caption: of which (highlighted by †) have not previously been identified as SMGs in cervical cancer**10**  Supplementary Data 10
Genes (13): CASP8 EP300 FAT1 FBXW7 HLA-A HLA-B KMT2D MAPK1 NFE2L2 PIK3CA PTEN STK11 ZNF750

Column: 41467_2022_33544_MOESM18_ESM.xlsx-Supplementary_Data_14-Unnamed_15
Caption: > 0.25 between the 2 clusters, C1 and C2. The 116 MVPs (Supplementary Data **14**)  Supplementary Data 14
Genes (89): ADARB2 ADGRL1 ADNP AFAP1 ALDH4A1 AOPEP ARPC1B ASAP2 ATP11B CALML5 CBX5 CCDC88C CELSR1 CLDN22 CLSTN1 CXCL2 DCTPP1 DIP2C DOCK1 ECE1 EDAR EFEMP1 EHF EIF4G1 ELFN2 EPN2 FAM180A FANCC FBXO2 GET4 GPSM1 GSE1 HEG1 HLTF HMGCS1 IL4I1 ISG15 JPT1 KIAA0513 KIAA1549L KRT8 KSR1 LIME1 LPAR3 LRRK1 MAD1L1 MATN2 MEAK7 METAP2 MRPL28 MTHFR MYLK NCS1 NIPAL2 NOTCH1 NSFL1C NT5E NUDCD3 PITX1 PLEKHN1 PLPP3 PLXNC1 PRKCZ PRR7 PRXL2A PTCH2 PYDC1 RASA3 RBM19 RPTOR SDF4 SIK1 SKI SMARCA4 SNX27 SPSB1 TANC2 TBCD TCP11 TMEM11 TMEM51 TSPAN4 UBE2S UNKL WWP2 XXYLT1 ZAP70 ZFR ZFYVE21

Column: 41467_2022_33544_MOESM7_ESM.xlsx-Supplementary_Data_3-Supplementary_Data_3_-_938_Differentially_expressed_genes_between_TCGA_squamous_cervical_cancer_clusters_C1_and_C2
Caption: 2**3**  Supplementary Data 3
Genes (914): A2ML1 ABCA13 ABCA3 ABCC3 ABCC5 ABI3BP ACKR1 ACSF2 ACSL1 ACSS1 ADAM23 ADAMTS15 ADAMTSL4 ADGRE2 ADGRF1 ADGRG3 ADH7 ADRA2A ADTRP AFAP1L1 AFF2 AKAP12 AKR1B10 AKR1B15 AKR1C1 AKR1C2 AKR1C3 ALDH1A1 ALDH3A1 ALDH3B1 ALDH3B2 ALDH7A1 ALOX12 ALOX12B ALOX15 AMIGO2 AMOT AMOTL2 AMTN ANK2 ANK3 ANKRD22 ANKRD35 ANO1 ANXA3 AOPEP AOX1 AP2B1 APLN APOBEC3A APOBEC3B AQP3 AQP9 AR AREG ARHGAP29 ARHGAP40 ARHGAP42 ARHGEF26 ARL14 ARNT2 ARSI ASPG ASPHD1 ATG9B ATP10B ATP13A4 AVPI1 AXL B3GNT3 B4GALT1 BARX2 BASP1 BBOX1 BCAM BCAR3 BCAS1 BCL11A BCL2A1 BCO1 BDNF BEND7 BICC1 BICDL2 BIRC2 BIRC3 BMP3 BMP6 BMP7 BMPR1B BNIP3 BNIPL BOC BPIFB1 BRME1 BSPRY BTBD3 C1QTNF3 C1QTNF6 C2CD4B C3 C3orf70 C4A C4B C9orf152 CA9 CACNA1D CACNA2D1 CACNA2D3 CACNG4 CALML3 CALML5 CAMK2N1 CAP2 CAPN14 CAPN8 CAPNS2 CARD10 CARMIL3 CASP14 CAV1 CAVIN1 CAVIN3 CBX7 CCBE1 CCDC146 CCDC60 CCDC68 CCL14 CCL19 CCL20 CCN1 CCNJL CD1A CD1C CD1E CD207 CD276 CD9 CDA CDC42EP5 CDH13 CDH2 CDH26 CDKN2C CDYL2 CEACAM5 CEACAM6 CEACAM7 CEBPA CECR2 CEL CERS3 CERS4 CFB CFI CH25H CHIT1 CHODL CLCA2 CLCA4 CLCF1 CLDN4 CLEC10A CLEC7A CLIC2 CLMP CLTRN CMBL CNFN CNIH2 COBL COL12A1 COL17A1 COL21A1 COL4A2 COL4A4 COL4A5 COL4A6 COL5A1 COL9A2 COL9A3 COMP CORO2B CORO6 COXFA4L2 CPA4 CPA6 CRACR2A CRIM1 CRYAB CSF3 CSPG4 CST6 CSTA CSTB CTH CTNNAL1 CTSL CTTNBP2 CX3CL1 CXCL1 CXCL14 CXCL17 CXCL2 CXCL3 CXCL5 CXCL8 CYP24A1 CYP2C18 CYP2E1 CYP2S1 CYP3A5 CYP4F12 CYP4F3 CYP4X1 CYP7B1 DACT2 DAPK1 DAPL1 DCUN1D5 DEGS2 DENND2C DENND5B DEPDC7 DHRS3 DIO3 DIPK2A DISP2 DKK1 DLL1 DLL3 DLX3 DLX4 DLX5 DMBT1 DMRT2 DMRTA2 DNAAF3 DNAH14 DNAJC6 DNM1 DOC2B DOCK5 DOK7 DPF1 DPT DRAM1 DSC2 DSC3 DSG1 DSG3 DUOX1 DUOX2 DUOXA1 DUOXA2 DUSP4 DUSP6 DUSP9 DYSF E2F2 ECI2 EDN2 EEF1A2 EEIG1 EFEMP1 EFS EGFL6 EHF ELF3 ELF5 ELN ELOVL3 EMP3 EPGN EPHB2 EPHB3 EPHB6 EPHX1 EPHX2 EPHX3 EPOR EREG ERFE ERP27 ESM1 ESPN EVA1A EYA2 F3 FABP5 FADS3 FAM169A FAM3B FAM3D FAP FAT2 FBN2 FBXL2 FBXO2 FCER1A FCGBP FERMT2 FEZ1 FGFR2 FGFR3 FHL2 FHOD3 FIGN FJX1 FKBP10 FKBP6 FLNC FLRT3 FMO1 FMO2 FMO3 FMO4 FN1 FNDC4 FOLR1 FOXC2 FOXD3 FOXL1 FOXN1 FOXP2 FRMD5 FRMPD3 FRZB FSD1L FST FSTL1 FSTL3 FSTL4 FUT2 FUT4 FUT6 FXYD6 FZD2 FZD4 G0S2 GABRE GABRP GABRQ GAS1 GATA6 GATM GBP6 GCK GFPT2 GGT6 GIPC2 GJB6 GLB1L2 GLDC GLIS2 GLS2 GLTP GOLT1A GPNMB GPR15LG GPR39 GPRC5A GPX2 GRAMD1B GRB14 GRHL1 GRHL3 GRIN2C GSDME GSTA4 HACD1 HAGHL HAPLN1 HEPHL1 HES2 HLF HMCN2 HMGA2 HMGN5 HOXA1 HOXC11 HOXC8 HOXC9 HOXD13 HPGD HR HRH1 HS3ST6 HSD17B2 HSF2BP HSPB1 HTR1D ICAM5 IFITM2 IFNE IGF1 IGF2BP1 IGF2BP2 IGFBP2 IGFBP6 IL11 IL1A IL1B IL20RA IL24 IL33 IL34 IL6 ILDR1 INHBA IRS2 IRX5 IRX6 ITGA3 ITGA5 ITGB3 ITIH4 IVL JPH2 KALRN KBTBD12 KCND3 KCNG3 KCNJ12 KCNMB4 KCNN4 KIF12 KIF7 KIFC3 KIRREL1 KLF4 KLHL29 KLK12 KLK5 KLRG2 KREMEN1 KRT13 KRT15 KRT16 KRT17 KRT18 KRT24 KRT31 KRT4 KRT5 KRT6C KRT7 KRT78 KRT8 KRT81 KYNU L1CAM LAMA1 LAMA3 LAMB1 LAMC2 LARGE1 LCAT LEF1 LETM2 LGALS7 LGALS7B LGI3 LHX2 LIF LIMCH1 LIPG LMTK1 LNX1 LOXL2 LPCAT1 LRATD1 LRFN4 LRRC4 LSP1 LY6D LYPD1 LYPD3 MAB21L4 MAMDC2 MAML3 MAOA MAPK10 MAPK12 MARK1 MARVELD1 MATN3 MCF2L MCTP2 MDGA1 ME3 MEI1 METRN MFAP5 MGAT3 MGAT5B MGP MICAL2 MISP MME MMP1 MMP15 MMP17 MMP3 MN1 MOCOS MOCS1 MPDZ MPPED2 MRAP2 MSLN MST1R MSX2 MT1E MT1M MT2A MTHFD1L MUC15 MUC16 MUC2 MUC20 MUC21 MUC3A MUC4 MUC5B MYADM MYCL MYCN MYH10 MYH14 MYO3A N4BP3 NAALADL2 NDRG2 NDRG4 NECTIN4 NEK6 NEXMIF NHERF1 NICOL1 NKPD1 NME4 NMNAT2 NMNAT3 NMU NNMT NPBWR1 NPR2 NPW NR3C2 NRG1 NSG1 NSUN7 NT5E NTN4 NTRK2 NUPR1 NXPH4 NYNRIN OBSL1 OLFM1 OLR1 OSBP2 OSMR OTUD1 OVOL1 OXCT2 P2RX5 P2RY1 P2RY6 P3H2 P4HA3 PADI1 PALM2AKAP2 PAPPA PAQR5 PAX9 PCDHGA10 PCDHGA9 PCDHGB2 PCP2 PCP4L1 PCSK6 PDE10A PDE2A PDE3A PDE4D PDGFB PDZD2 PEAR1 PER3 PGBD5 PGCKA1 PGLYRP3 PGLYRP4 PHLDB2 PHYHIP PID1 PIR PITX1 PKP1 PKP2 PLA2G3 PLA2G4B PLA2G4F PLAC8 PLAGL1 PLD4 PLEKHG6 PLK2 PLPP4 PMEPA1 PNMA3 PNMA8A PODN POF1B POU2AF1 POU2AF2 POU2AF3 PPARGC1A PPARGC1B PPFIA3 PPFIBP2 PPM1L PPP1R3B PPP1R3C PPP2R2B PPP4R4 PRELP PRIMA1 PRKX PRODH PROSER2 PRRG1 PRSS12 PRSS23 PRSS27 PSORS1C1 PTGDS PTGES PTGS2 PTHLH PTN PTP4A1 PTPRM PTPRS PTPRZ1 PVR PXDN PXN RAB17 RAB3B RADX RAET1G RAET1L RAMP1 RAPGEFL1 RARB RARRES1 RASD1 RASGEF1A RASGRF1 RBBP8NL RBMS2 RBPMS2 RET RGL3 RGMA RGPD5 RGS20 RHBDL1 RHBDL3 RHCG RHEX RHOB RHOBTB2 RHOF RHPN2 RIMKLB RIPOR1 ROBO2 RORC RPS6KA5 RRAD RRAGD RUNDC3A S100A8 S100A9 S100P SAA1 SAA2 SACK1C SACK1E SALL4 SAMD12 SAMD4A SBK1 SCARB1 SCNN1A SCNN1B SCNN1G SCUBE2 SDR9C7 SELENOP SELP SEMA3A SERPINA1 SERPINA3 SERPINB12 SERPINB13 SERPINE1 SERPINE2 SERPINH1 SEZ6L2 SFRP1 SFRP4 SGPP1 SGPP2 SH2D5 SH3RF3 SH3TC2 SHANK2 SHISAL1 SHROOM3 SLC10A6 SLC16A1 SLC16A2 SLC16A3 SLC16A4 SLC16A9 SLC19A1 SLC22A3 SLC22A4 SLC2A6 SLC35F2 SLC39A10 SLC39A14 SLC39A2 SLC4A3 SLC52A1 SLC5A1 SLC60A1 SLC6A14 SLC6A2 SLC7A2 SLC7A4 SLC7A5 SLC9A9 SLCO4A1 SLITRK6 SLURP1 SMC1B SMIM5 SMOC1 SMOX SNAI1 SNCG SNPH SNX31 SORCS2 SOX2 SOX21 SOX30 SP6 SP9 SPAG17 SPAG4 SPDEF SPECC1 SPINK5 SPOCD1 SPRR1A SPRR1B SPRR2A SPRR2B SPRR2D SPRR2E SPRR2F SPRR3 SPTLC3 SPTSSB SRRM3 SSBP2 SSC4D ST3GAL4 ST6GALNAC1 STC1 STC2 STEAP4 STK11 STMN3 STRA6 SULF2 SULT1A2 SUSD4 SYCP2 SYDE1 SYK SYNGR1 SYNPO2 SYT12 SYT8 SYTL1 TAF7L TBX18 TBX6 TCEA3 TCP11 TENM2 TENM4 TF TFCP2L1 TFPI TFPI2 TGFB2 TGFBI TGM2 TGM5 THBS1 THSD1 TIAM1 TIFAB TIMP1 TLE4 TLL1 TLR5 TLX2 TMEM139 TMEM63C TMEM92 TMPRSS11A TMPRSS11B TMPRSS11D TMPRSS11E TMPRSS11F TMPRSS2 TMPRSS3 TMPRSS4 TMT1A TNF TNFAIP6 TNFRSF10C TNFRSF10D TNFRSF12A TNFRSF6B TNFSF10 TNNI2 TNNI3 TNNT1 TNNT2 TNNT3 TOR4A TP53AIP1 TP63 TPM1 TPM2 TREM1 TRIM17 TRIM2 TRIM6 TRIM74 TRNP1 TSHZ2 TSPAN1 TSPAN4 TSPAN7 TTC22 TTC39A TTC9 TTLL7 UBXN10 UCN2 UPB1 USP2 VASN VAV2 VAV3 VCAM1 VEGFC VGLL1 VGLL3 VIPR1 VLDLR VSNL1 VSTM2L VTCN1 WFDC5 WNK2 WNK3 WNK4 WNT2B WNT4 WTIP WWC1 WWC2 XKRX YAP1 ZBED2 ZBTB10 ZBTB7C ZFP82 ZFR2 ZMAT1 ZNF114 ZNF134 ZNF185 ZNF281 ZNF304 ZNF419 ZNF541 ZNF711 ZNF750 ZNF772

Column: 41467_2022_33544_MOESM9_ESM.xlsx-Supplementary_Data_5-Unnamed_15
Caption: available than in TCGA and for which genome-wide DNA methylation profiles from Illumina Infinium 4**5**  Supplementary Data 5
Genes (94): ABL2 ADARB2 ADGRL1 ADNP AFAP1 ALDH4A1 AOPEP ARPC1B ASAP2 ATP11B CALML5 CAPZB CBX5 CCDC88C CELSR1 CLDN22 CLSTN1 CXCL2 DCTPP1 DIP2C DOCK1 ECE1 EDAR EFEMP1 EHF EIF4G1 ELFN2 EPN2 ERI3 FAM180A FANCC FBXO2 GET4 GPSM1 GSE1 HEG1 HLTF HMGCS1 IL4I1 ISG15 JPT1 KIAA0513 KIAA1549L KRT8 KSR1 LIME1 LPAR3 LRRK1 MAD1L1 MATN2 MEAK7 METAP2 MRPL28 MTHFR MYLK NCS1 NIPAL2 NOTCH1 NSFL1C NT5E NUDCD3 PER3 PITX1 PLEKHN1 PLPP3 PLXNC1 PRKCZ PRR7 PRXL2A PTCH2 PYDC1 RASA3 RBM19 RPTOR SDF4 SH3PXD2A SIK1 SKI SMARCA4 SNX27 SPSB1 TANC2 TBCD TCP11 TMEM11 TMEM51 TSPAN4 UBE2S UNKL WWP2 XXYLT1 ZAP70 ZFR ZFYVE21

Column: 41467_2022_33544_MOESM6_ESM.xlsx-Supplementary_Data_2-Unnamed_1
Caption: **2**  Supplementary Data 2
Genes (1316): A2ML1 AADAT ABCA12 ABCA13 ABCA3 ABI3BP ABLIM3 ACHE ACKR1 ACKR3 ACKR4 ACTG2 ACVR1C ADAM12 ADAM23 ADAMDEC1 ADAMTS15 ADAMTSL3 ADAMTSL4 ADCY5 ADGRF1 ADGRF4 ADGRG3 ADGRL3 ADGRV1 ADH1B ADH7 ADRA2A ADRA2C ADRB2 ADTRP AFF2 AGR2 AIM2 AKR1B10 AKR1B15 AKR1C1 AKR1C2 AKR1C3 ALCAM ALDH1A1 ALDH1A2 ALDH1A3 ALDH1L1 ALDH3A1 ALDH3B2 ALDH7A1 ALOX12 ALOX12B ALOX15 ALOX15B ALOXE3 ALPK3 AMH AMIGO2 AMOT AMTN ANGPTL4 ANK1 ANKRD34B ANKRD35 ANO1 ANOS1 ANXA8L1 AOC1 AOX1 APLN APOBEC3A APOC1 APOD APOE AQP3 AQP5 AQP9 AR AREG ARHGAP40 ARL14 ARSI ARTN ASPG ATP10B ATP13A4 ATP2C2 ATP6V1B1 ATP7B AZGP1 B3GALT5 B3GNT3 B4GALNT1 B4GALNT4 BAALC BAIAP2L2 BARX2 BASP1 BATF2 BBOX1 BCAM BCAS1 BCL2L10 BCO1 BDKRB1 BDNF BEND7 BEX2 BEX4 BIRC3 BMP2 BMP3 BMP7 BMPR1B BNC1 BNIPL BOC BPIFB1 BTC C12orf56 C1QL1 C2 C2CD4C C3 C4A C4B C9orf152 CA12 CA2 CA9 CACNA1B CACNA1D CACNA2D1 CACNA2D3 CACNG4 CALB1 CALB2 CALML3 CALML5 CAMK2B CAMK2N1 CAMK2N2 CAND2 CAPN13 CAPN14 CAPN8 CAPNS2 CASP14 CBS CCDC152 CCDC60 CCDC68 CCDC8 CCL11 CCL13 CCL14 CCL18 CCL19 CCL20 CCL21 CCL4L1 CCL4L2 CCL8 CCN2 CCN5 CCNI2 CCNJL CCNP CD164L2 CD1A CD1C CD1E CD207 CD36 CD70 CD79A CD8A CD8B CDA CDH13 CDH2 CDH26 CDHR1 CDRT4 CDSN CEACAM5 CEACAM6 CEACAM7 CECR2 CEL CEMIP CEP15 CERS3 CES1 CFAP144 CFB CFH CFI CGREF1 CH25H CHI3L1 CHI3L2 CHIT1 CHL1 CHODL CHP2 CHRM3 CHRNA7 CHST1 CHST10 CHST6 CILP2 CLCA2 CLCA4 CLCN4 CLDN10 CLDN3 CLEC10A CLEC12A CLGN CLIC3 CLIC6 CLMP CLU CNFN CNN1 CNNM1 CNTFR CNTN1 CNTNAP2 CNTNAP3B COBL COCH COL10A1 COL11A1 COL12A1 COL14A1 COL17A1 COL1A1 COL1A2 COL21A1 COL22A1 COL3A1 COL4A4 COL4A5 COL4A6 COL5A1 COL8A1 COL9A3 COLEC11 COMP CORO2B CORO6 COX6B2 COXFA4L2 COXFA4L3 CP CPA3 CPA4 CPA6 CPAMD8 CPE CPEB1 CPNE7 CRABP2 CRACR2B CRCT1 CREB3L1 CREG2 CRLF1 CRNN CRYAB CSF3 CSRNP3 CST6 CSTA CTAGE4 CTAGE8 CTCFL CTSW CTTNBP2 CWH43 CX3CL1 CXCL1 CXCL10 CXCL11 CXCL12 CXCL13 CXCL14 CXCL17 CXCL2 CXCL3 CXCL5 CXCL6 CXCL8 CXCL9 CXCR5 CYP1B1 CYP24A1 CYP27C1 CYP2C18 CYP2E1 CYP2S1 CYP2W1 CYP39A1 CYP3A5 CYP4B1 CYP4F11 CYP4F12 CYP4F3 CYP4X1 CYP7B1 CYSRT1 DACT2 DAPL1 DCN DEFB1 DEFB4A DEGS2 DES DGKG DHRS2 DHRS9 DIO3 DISP2 DKK1 DLL1 DLL3 DLX3 DLX4 DLX5 DLX6 DMBT1 DMBX1 DMD DMKN DMRT2 DMRTA1 DMRTA2 DNAAF3 DNAH11 DNAH2 DNAH5 DNAJC15 DNAJC6 DNASE1L3 DOC2A DOC2B DOK7 DPF1 DPT DPYSL3 DRC11 DSC3 DSG1 DSG3 DUOX2 DUOXA2 DUSP9 ECHDC3 ECM1 EDA EDAR EDIL3 EDN2 EEF1A2 EFEMP1 EHF EIF5AL1 ELAPOR1 ELAPOR2 ELAVL2 ELF5 ELN ELOVL3 ELOVL4 EMID1 EN1 EN2 ENPP4 ENPP5 ENTREP1 EOMES EPGN EPHA10 EPHX3 ERAP2 EREG ERFE ERICH5 ERN2 ERP27 ESM1 ESR1 ETV4 EVA1A EVPLL EXOC3L4 F3 F8A2 F8A3 FA2H FABP4 FABP5 FADS2 FAM131C FAM167A FAM3B FAM3D FAM50B FASLG FAT2 FBN2 FBXO2 FCER1A FCGBP FCRL3 FCRL5 FEZ1 FGF23 FGFBP1 FHL1 FHOD3 FIBIN FIGN FKBP10 FKBP6 FLG FLNC FLRT2 FLRT3 FMO1 FMO2 FMO3 FN1 FNDC1 FOLR1 FOS FOSB FOXA3 FOXC2 FOXD1 FOXD3 FOXE1 FOXF2 FOXJ1 FOXL1 FOXL2 FOXN1 FOXP2 FRAS1 FRMD5 FRMPD3 FST FSTL4 FUT3 FUT6 FXYD6 FZD10 FZD9 G0S2 GABRA3 GABRP GABRQ GAD1 GALNT14 GALNT5 GAS1 GATA3 GBP5 GBP6 GCK GCNT2 GCNT3 GDA GDF15 GFPT2 GHR GIPC2 GJA3 GJB2 GJB6 GLB1L2 GLDC GLI2 GLRB GNAZ GNG4 GNLY GOLGA7B GOLT1A GPAT2 GPC3 GPC4 GPC6 GPNMB GPR156 GPR15LG GPR27 GPR37 GPR39 GPR78 GPX2 GPX3 GRAMD1B GRB14 GREM1 GRHL3 GRIN2C GRIN2D GRP GSDME GSTA4 GSTM1 GSTM3 GSTT1 GSTT2 GSTT2B GULP1 GYG2 GZMA GZMB GZMH GZMK H2AC8 H3C8 HAPLN1 HAS2 HAS3 HBA1 HBA2 HBB HCAR3 HEPHL1 HEY1 HKDC1 HLF HMCN2 HMGA2 HMGN5 HMSD HORMAD1 HOXA11 HOXA13 HOXA9 HOXB13 HOXB5 HOXB6 HOXB8 HOXB9 HOXC10 HOXC11 HOXC13 HOXC6 HOXC8 HOXC9 HOXD1 HOXD13 HPGD HRK HS3ST3A1 HS3ST6 HS6ST2 HSD17B2 HSPA2 HSPB6 HTR1D HTR7 ICA1 ICAM4 ICAM5 IDO1 IFI44L IFI6 IFIT1 IFNE IGF1 IGF2BP1 IGF2BP2 IGF2BP3 IGFBP2 IGFBP3 IGFBP5 IGFBP6 IGFL1 IGLL5 IGSF10 IL12RB2 IL1A IL1B IL1R2 IL1RN IL20RB IL24 IL33 IL34 IL36G IL36RN IL6 INA INHBA INHBB IQSEC3 IRX2 IRX4 IRX6 ISL1 ISL2 ITGB3 ITGBL1 IVL JCHAIN JPH2 JSRP1 KBTBD11 KBTBD12 KCND3 KCNG1 KCNG3 KCNIP3 KCNJ12 KCNJ15 KCNK7 KCNMB4 KCNN4 KCNQ5 KCNS1 KCTD14 KIAA1549L KIF12 KIR2DL4 KIT KLF8 KLHDC7B KLHL13 KLHL29 KLK1 KLK10 KLK11 KLK12 KLK13 KLK5 KLK6 KLK7 KLK8 KLRC1 KLRG2 KREMEN2 KRT1 KRT10 KRT13 KRT14 KRT15 KRT16 KRT23 KRT24 KRT31 KRT4 KRT5 KRT6A KRT6B KRT6C KRT7 KRT75 KRT78 KRT8 KRT81 KRT9 KRTDAP KYNU L1CAM L3MBTL4 LAG3 LAMA1 LAMC2 LAMP5 LCE3D LCN2 LDAH LDLRAD2 LDOC1 LEMD1 LGALS7 LGALS7B LGALS9B LGALS9C LGI3 LGR5 LGR6 LHX2 LIFR LIMCH1 LIPG LMX1B LONRF3 LOX LOXL4 LRATD1 LRG1 LRP4 LRRC15 LRRC4 LRRN1 LRRN2 LTB4R2 LTF LUC7L2 LUM LURAP1L LY6D LY6G6C LYLDT1 LYNX1 LYPD1 LYPD2 LYPD3 LYPD6B LYZ M1AP MAB21L4 MAGED4 MAGED4B MAGEE1 MAJIN MAL MAMDC2 MAOA MAOB MAP1B MAP2 MAP7D2 MAPK10 MAPT MARCO MASP1 MATN3 MB MCOLN3 MEDAG MEI1 MEIOB MESP1 MESP2 METTL27 MFAP4 MFAP5 MGAT3 MGAT5B MGP MGST1 MISP MLPH MME MMP1 MMP10 MMP11 MMP13 MMP28 MMP3 MMP7 MMP9 MMRN1 MN1 MOV10L1 MOXD1 MPPED2 MRAP2 MRC1 MROH2A MS4A1 MSI1 MSLN MSMB MSX2 MT1E MT1G MT1M MUC1 MUC15 MUC16 MUC2 MUC20 MUC21 MUC3A MUC4 MUC5B MXRA5 MYCN MYEOV MYH11 MYO3A MYO3B MYRF MYZAP MZB1 NAALADL2 NALF2 NBPF8 NCAM2 NCCRP1 NCKAP5 NDRG4 NECTIN3 NEFH NELL2 NEURL1 NEXMIF NGB NGEF NGFR NHLH2 NICOL1 NIPAL4 NKG7 NLGN4X NLRP2 NLRP7 NMNAT2 NNMT NOS2 NPBWR1 NPIPB15 NPR3 NPW NR3C2 NR4A1 NRCAM NRG1 NRN1 NSG1 NT5E NTN1 NTRK2 NTS NUDT11 NUTM2A NYNRIN OGDHL OLFM1 OLFM4 OLR1 ONECUT2 OSR1 P2RX5 P2RY1 P3H2 PADI1 PADI3 PALM PANX2 PAPPA PAX5 PAX7 PAX8 PCDH7 PCDHB16 PCDHGA10 PCDHGB2 PCDHGC3 PCLO PCOLCE2 PCP4L1 PCSK6 PCSK9 PDCD1 PDE10A PDE9A PDK4 PDLIM3 PDPN PDXP PDZK1IP1 PEG10 PFN2 PGBD5 PGCKA1 PGLYRP3 PGLYRP4 PGR PHYHD1 PI15 PI3 PID1 PIGR PINLYP PIP5K1B PITX2 PKDCC PKIA PKP1 PKP2 PLA2G2D PLA2G2F PLA2G3 PLA2G4A PLA2G4D PLA2G4E PLA2G4F PLAAT1 PLAC1 PLAC8 PLAG1 PLAT PLCB4 PLEKHA6 PLEKHG4B PLEKHS1 PLPP4 PNCK PNMA3 PNMA8A PODN POF1B POMC PON3 POSTN POU2AF1 POU2AF2 POU2AF3 POU2F3 POU3F1 POU4F1 PPARG PPARGC1A PPM1H PPP1R14C PPP1R1B PPP1R3C PPP2R2B PPP2R2C PPP4R4 PRAME PRIMA1 PRKAA2 PRLR PRODH PROS1 PRR15 PRR15L PRRG1 PRRT4 PRSS12 PRSS21 PRSS27 PRSS3 PRSS50 PSCA PSG4 PSORS1C1 PSORS1C2 PTGDS PTGS1 PTGS2 PTHLH PTN PTPRH PTPRZ1 PVRIG PWWP3B PXDN PYGO1 RAB17 RAB38 RADX RAET1G RAET1L RAMP1 RARB RARRES1 RASA4B RASD1 RASGEF1A RASGRF1 RASSF9 RBM11 RBP1 RBPMS2 RDH16 REEP1 RERG RET RGL3 RGMA RGPD1 RGPD2 RGS20 RHBDL1 RHBDL3 RHCG RHEX RHOF RIMKLA RIMS2 RNASE7 RND2 RNF128 RNF150 RNF183 RNF212 ROBO2 ROR2 RORC RPSA2 RRAD RSAD2 RSPO3 RTN4RL1 RUFY4 RUNDC3A S100A12 S100A2 S100A7 S100A7A S100A8 S100A9 S100B S100P SAA1 SAA2 SACK1A SACK1C SACK1E SALL4 SBK1 SBSN SCEL SCN2A SCN8A SCNN1A SCNN1B SCNN1G SCUBE2 SDK1 SDK2 SDR16C5 SDR9C7 SEC16B SELE SELENBP1 SELENOP SEMA3A SEMA5B SEMA6A SEMA6D SERPINA3 SERPINB12 SERPINB13 SERPINB2 SERPINB3 SERPINB4 SERPINB7 SERPINE1 SERPINE2 SEZ6L2 SFRP1 SFRP2 SFRP4 SFTPD SGCD SGCE SH2D5 SH3GL3 SH3TC2 SHANK2 SHISA2 SHISAL1 SIX1 SIX2 SLC10A6 SLC13A5 SLC15A1 SLC16A2 SLC16A7 SLC16A9 SLC22A3 SLC24A3 SLC26A9 SLC27A2 SLC2A10 SLC2A12 SLC34A2 SLC38A5 SLC39A2 SLC44A4 SLC44A5 SLC47A2 SLC5A1 SLC5A3 SLC60A1 SLC6A11 SLC6A14 SLC6A15 SLC6A17 SLC6A2 SLC7A11 SLC7A2 SLC7A4 SLC8A2 SLC9A2 SLC9A3 SLCO4A1 SLIT2 SLITRK6 SLURP1 SLX1B SMC1B SMIM22 SMN2 SMOC1 SNCA SNCG SNX31 SORBS2 SORCS2 SOX2 SOX21 SOX30 SOX6 SP9 SPAG17 SPATA6 SPDEF SPESP1 SPINK5 SPINK7 SPOCD1 SPOCK1 SPP1 SPRR1A SPRR1B SPRR2A SPRR2B SPRR2D SPRR2E SPRR2F SPRR3 SPTLC3 SPTSSB SRPX SRRM3 SSC4D ST6GALNAC1 STC1 STC2 STEAP1B STEAP4 STK31 STRA6 STX19 SULF1 SULT1E1 SUSD4 SVIP SYBU SYCP2 SYNE4 SYNGR3 SYT1 SYT12 SYT8 SYTL5 TAF7L TAGLN TBC1D3C TBC1D3H TBX1 TBX18 TCF15 TCHH TCIM TCN1 TCP11 TDO2 TDRD5 TDRD9 TDRP TENM2 TENM3 TENM4 TF TFCP2L1 TFF3 TFPI TFPI2 TGFB2 TGM1 TGM2 TGM5 THBD THBS4 THNSL2 THSD1 TIFAB TJP3 TLE2 TLL1 TLX2 TLX3 TM4SF19 TMC5 TMEFF1 TMEM139 TMEM178B TMEM255A TMEM45A TMEM45B TMEM63C TMEM71 TMIE TMPRSS11A TMPRSS11B TMPRSS11D TMPRSS11E TMPRSS11F TMPRSS2 TMPRSS3 TMSB15A TMTC1 TNC TNFRSF17 TNFRSF19 TNFRSF6B TNFSF9 TNNI2 TNNI3 TNNT1 TNNT2 TNNT3 TP53AIP1 TPPP3 TPSAB1 TREM1 TRIM17 TRIM31 TRIM9 TRPV3 TRPV6 TSLP TSPAN1 TSPAN2 TSPAN7 TTC6 TTLL7 TUB TUBB2B TUSC3 UBD UBXN10 UCHL1 UCN2 UGT1A6 UGT1A7 UGT1A8 UGT8 UPB1 UPK2 UPK3B USH1G VAX2 VCAM1 VCAN VGLL1 VNN1 VSIG10L VSIG2 VSNL1 VSTM2L VTCN1 VWA2 WASF3 WASHC2A WDR72 WFDC2 WFDC5 WNK2 WNK4 WNT10A WNT11 WNT2 WNT2B WNT3A WNT5B WNT7A XCL1 XDH XG XK YBX2 ZBED2 ZBED6 ZBTB7C ZDHHC11 ZDHHC2 ZFHX4 ZFP82 ZFPM2 ZFR2 ZG16B ZIC2 ZIC5 ZNF114 ZNF134 ZNF214 ZNF256 ZNF300 ZNF304 ZNF365 ZNF385B ZNF433 ZNF502 ZNF530 ZNF541 ZNF607 ZNF608 ZNF683 ZNF711 ZNF736 ZNF750 ZNF90
